Source: Rummagene, which extracts columns of genes from supplementary tables. Genes are given as human symbols even where the study used another organism, and not in the table's order.

Genes (8): CTSH, CAPN2, CTSB, UCHL3, USP37, UCHL1, CTSL, CAPN1
Column: cimb-44-00039.nxml--Cysteine_Proteases
Caption: the identification of 20 proteases. These proteases belong to cysteine, metallo and serine proteases (**Table 1**)  Identified proteases in both sample groups using Panther pathway analysisPLGAPEHDPP4CFDHPESD

Genes (6): THOP1, ENPEP, ANPEP, NLN, MMP1, FOLH1
Column: cimb-44-00039.nxml--Metallo_Proteases

Genes (6): PLG, ESD, HP, APEH, CFD, DPP4
Column: cimb-44-00039.nxml--Serine_Proteases

Paper: PMC8928973
